Source: Rummagene, which extracts columns of genes from supplementary tables. Genes are given as human symbols even where the study used another organism, and not in the table's order.

Genes (19): DIO1, DIO3, DNMT1, GHR, GHRH, GHRHR, IGF1, IGF1R, IGF2, IGFBP1, IGFBP2, IGFBP3, IGFBP4, IGFBP5, PPIA, SLC16A2, SST, TRH, TTR
Column: mmc1.docx-0-Target_genes

Paper: PMC10006857
